Paper: PMC9311136
Source: Rummagene, which extracts columns of genes from supplementary tables. Genes are given as human symbols even where the study used another organism, and not in the table's order.

Column: PATH-257-53-s013.xlsx-Figure_2E-Gene_name
Caption: analysis (supplementary material, Figure S4A). As shown in Figure 2E and supplementary material, Table **S8**  Table S8. Protein abundance of differentially expressed proteins  Click here for additional data file
Genes (40): FABP1, DAO, BHMT, PIPOX, TNC, PKLR, C1QA, MZB1, ITIH1, DMGDH, SERPINE2, CAMK1D, FBP2, FCER1G, EFEMP1, C1QB, C1S, FCGR3A, FTCD, LTBP3, C3, C1QC, FSCN1, UGT2B7, ABI3BP, MMRN1, ITGAM, CFH, ASS1, GATM, ITGB2, TGFBI, ALDH3B1, ITGB3, ADAMTSL4, VCAN, ALDOB, EMILIN2, C1R, PAH

Column: PATH-257-53-s013.xlsx-Figure_3D-Gene_name
Genes (33): C1QC, C8A, ERLIN2, SHMT1, CKB, SAA4, CFHR1, APOA2, C5, FAAH, C1QA, APOA1, SUMF2, SLC2A9, MMRN1, TGFBI, ALDH3A2, SERPIND1, VCAN, TNC, ASRGL1, CAVIN1, C1QB, CAV1, C3, MFAP5, ITGB3, CFH, PPT1, HMGA1, FBN1, MZB1, NMNAT1

Column: PATH-257-53-s013.xlsx-Figure_6D-Unnamed_0; PATH-257-53-s013.xlsx-Figure_6D-Unnamed_60
Genes (24): DCTPP1, YBX3, IDH3G, H1-5, RPL36A, CAMK1D, FCER1G, C1QA, ATP5PO, ATP5PF, CAV1, STAT1, NDUFAF4, DDB2, CDK9, SET, ALDH3B1, ATP5F1A, NDUFB6, ATP5F1C, VCAM1, FCGR3A, RECQL, MET

Column: PATH-257-53-s007.xlsx-MTS_CavsMTS_N-Gene_name
Caption: including 467 upregulated proteins and 940 downregulated proteins (Figure 2B and supplementary material, Table **S7**)  Table S7. Differentially expressed proteins in the whole cohort  Click here for additional data file
Genes (1372): REG1A, SLC14A1, ACOX2, CR1, SMTN, CA2, MT1X, FLOT2, SYNJ2BP, SSBP3, MAIP1, EVL, SYF2, CAVIN3, HDHD5, GATM, KAT7, MISP, SLC25A10, CEP170, ARG2, GLRX3, FCGBP, C11orf96, SLC3A2, MTHFS, UGT1A7, CLYBL, GPX8, MRPS2, P4HA1, TMEM43, SLC2A2, NUBPL, PROM1, LRPAP1, GIMAP2, KIF12, GSTA1, AKNA, RERG, TNS2, IBA57, AGXT, MSRA, PPP1R14A, OGN, CRYM, DBI, RABAC1, CAVIN2, GREM1, TMEM72, TRIM2, RDH11, ATP5PO, STIM1, MCAT, C19orf33, SLC16A3, ISCA2, PLAT, SH3BGRL2, ABCB10, ABRACL, P4HB, PODXL, PBLD, TVP23B, GYS1, CYP27A1, CDHR2, YWHAH, LY75, GCHFR, EHBP1L1, SLC7A8, TBC1D4, VCAN, TRPV1, APOA4, PGM5, PCK1, NAT10, ITGAM, CD151, CMBL, TBC1D10A, ITGB3, AIFM1, SAT2, TXNDC9, MT-ND1, CALB1, ATP5IF1, PYCARD, KCTD14, PLTP, PRKG1, PTPRC, STEAP3, MPC2, FN3K, ALDOB, LAIR1, SPP2, CD44, XPOT, P4HA2, NDUFA8, PHLDA3, CAVIN1, EPHX1, LLGL2, GALT, ESPN, ADCY5, TSC1, UQCRH, MT1H, CYP17A1, DNHD1, MIX23, PEPD, GCDH, UGT2B17, NHP2, STAT5A, PDGFRB, FHL1, CDH6, TCIRG1, COL5A1, HSDL2, CFB, TCOF1, RBP4, GGACT, COL6A2, CRB3, RAB34, MRPS6, ASPDH, LHPP, LDHC, DDX21, SAMHD1, RASIP1, PARS2, HIBADH, ATP1B1, FDXR, ATP6AP1, ACSM3, QTRT2, DDAH1, BICC1, SBSPON, ECI2, PDZK1, CSDC2, POLD1, PKLR, OPLAH, GNLY, DHODH, LGALS2, CADM4, MCEE, PAH, SCP2, SCO1, C1QB, MED14, NPC2, RAB25, MYO7B, MT1G, NCKAP1L, BCKDHB, SUCLA2, WDR73, ACADM, PSMB10, CFAP65, APOBR, KYNU, ALDH3A2, TMC1, ANXA1, UPB1, ACSF2, MGP, QDPR, S100A11, MGLL, FAM151A, CAT, SH3TC1, PTN, ZNF844, LOX, MT-CO3, COL1A1, ATP5F1D, NPL, GSTZ1, MAP4, ENPP6, PLIN4, AMT, NPY, SORL1, ACOX1, DLD, FBN1, SLC34A1, PXMP2, VDAC3, SLC22A5, TIMM8A, H3C15, CST3, AFMID, UQCRFS1, TPRN, IKBIP, ATP6V0A1, CNN1, GGCT, ATP6V1E1, DCN, COL4A2, NAP1L1, NDUFB10, APOC3, HOPX, AOC1, UBE2D1, HINT2, MRPL23, DOK1, CHP1, HEATR6, MGAM, S100A2, PLCL1, IDH2, ALDH4A1, ALDH7A1, CASTOR1, CTH, SLC12A1, SPATS2L, DBT, ATP5PD, FAM114A1, FERMT3, KGD4, RBP1, CDH16, NDUFS6, XPNPEP2, PARP14, UBN2, PRMT3, NENF, TIMM13, PNPLA2, UBA7, COA6, CAGE1, PSMB6, CYSTM1, LNPEP, MARS2, MYO15B, LDHD, MICU2, AOC3, SHMT2, STAT2, FAM186A, ZBTB11, ALPL, NDUFB9, HSPA2, TRMT61A, PDLIM2, GK3, FECH, ANXA4, MRRF, NHERF2, LTBP3, HSD11B2, THSD7A, PPP1R14B, DNAJC11, TSPAN1, ADSS1, HACL2, SLC25A4, WDR55, RAB3D, PHGDH, ACAA1, SELENOO, FAM162A, DNAJC10, ATP6V1G1, GPNMB, FLRT3, AIG1, ALDH9A1, TFCP2L1, TXNRD2, PYURF, APOE, EPHB4, MLKL, SARM1, TM4SF1, CALU, ABCC2, AK4, ACADL, DSC1, SEPTIN10, UAP1L1, CSNK1A1L, CAV2, MFAP4, MAPT, OGDH, RBMS2, GAMT, DPYS, COA4, MAP7D1, TUBB3, THEM6, MYO1F, CAV1, MMUT, ALAD, PGPEP1, SLC6A13, TSPYL5, PNP, RAP1GAP, GSTA5, TNC, ACTG2, GOT1, NIBAN1, PLP2, HSPE1, OCIAD1, SELENBP1, HCLS1, LOC102724652, SLC25A1, TUBB6, BCL2L1, TTC38, RNF213, NDUFS4, PDHA1, STAT1, CEP162, TMEM256, SLFN11, TST, GPD1, COL4A1, UQCRC1, PPBP, OXSM, NDRG2, SPECC1, GLUD2, MYO6, ASNS, RDH10, DECR2, CKB, CTSH, FAM107B, PRKAA2, NDUFB3, LAMB2, FAS, GMPS, CRYZ, OAT, SLC4A4, EHHADH, TGM2, PLVAP, ZYG11A, CLTRN, MT-ATP6, CYC1, BDH1, PPME1, TMT1B, MANEAL, TRIM21, SMPDL3A, NOP58, SLC44A2, PTPRE, ATP1A2, ALDH5A1, NUDCD3, ATP5MK, RHPN2, OGDHL, CD40, TIMM10B, SETD3, IYD, AK3, MCCC1, GLOD5, MMAA, CSRP1, ATM, C3, FXYD2, SACK1B, DDT, COL15A1, TJP3, LAMA5, ESYT1, SST, ACAD9, FKBP10, PCK2, UQCRB, DCTPP1, SAMD9L, ALOX5AP, PON2, SLPI, TMEM214, KCTD12, PDK1, ERMP1, ELMO2, PARP9, ACAD8, CYB5R1, MME, MDH1, MYO9B, CLDN1, TGFB1I1, RSBN1, FGF1, NRGN, SUCLG2, TPBG, DHTKD1, LACTB2, MVP, BOLA3, NCF2, PXK, CFL2, PTGR3, APOC2, APOC1, GSTM3, BHMT2, MICOS10, MCM3, ALMS1, APCS, ITGA3, CACNA2D1, PLEKHH2, MPST, XYLB, ABI3BP, C1QC, VWA1, ANK3, EHD2, FBLIM1, NDUFB4, ATPAF2, COX6C, NES, TXN, CYB5A, UCHL1, HOGA1, MTX1, ATP6V1G2, TUBB, GLYATL1, PLEKHF2, COL1A2, CPQ, PNKD, ACO1, MYOF, SLC36A2, SDHA, TYROBP, LDAF1, SMCO3, DES, CRYL1, PHYH, CALML4, SMIM12, NDUFS2, AP1M2, ANKS4B, NDUFS8, GLUD1, MAP7D2, COL14A1, RPL36A, IGFBP2, SP100, CNTN1, NDUFB1, FBLN7, SMIM24, COX7A2L, LEFTY1, NWD1, OGA, SDHB, AMBP, LIG4, LRP2, PTCD1, NDUFB7, ITGB5, CAMSAP3, STRA6, HGD, CADM3, NDUFS5, NDUFV1, SUMO1, SASH1, ETFB, ARPC1A, WFDC2, ASPG, ALOX5, CORO1A, GNPDA1, CRLF3, MANF, SDHAF2, NDUFA2, RABGAP1L, L1CAM, SLC22A6, NIT2, ATP6V1F, LGALS9, PMS2, CFHR1, CLEC18C, GTF2H2C, RFTN1, MZB1, GGH, PRODH, FABP3, CD200, ABHD17A, AIPL1, ALDH8A1, NID1, NFKBIB, AHCY, RIDA, GPX3, ERLIN2, NDUFS7, ATP6V1D, MT-ND2, LUM, SULF2, NAMPT, COX6B1, MFGE8, TRIO, CD163, BANK1, ADH6, RAC2, NUCB2, GALE, NDUFA11, KRT18, CRIP2, PRODH2, AP3S2, ANPEP, OXCT1, PGM2L1, PPM1K, SLC5A1, COXFA4, DPEP1, CLIC5, MCCC2, THNSL1, MALT1, HEMK2, ATP5F1B, TEFM, DEF6, CRABP1, RPA1, SIRT3, TAPT1, RBL2, H1-3, MUC1, FAM117A, NIPSNAP1, PC, BLM, NDUFS1, ATP5MG, NDUFB11, ACSS1, SEPHS2, AKR7A3, NDUFA3, FBP2, MAPKAPK3, ALCAM, IL4I1, FCGR3A, TSR1, KRI1, PREX1, TMEM243, ENPEP, MAP4K2, FAHD1, F9, NAT8, ITIH2, P2RX4, CXCL14, LRRC14, RAMAC, AGPAT3, SERPINE2, ACOT13, PPA2, ACSL1, SEPTIN8, PRXL2A, SLC17A3, FRK, DMTN, AGMAT, ALDH1B1, TIMM8B, ITGB2, TXNDC5, THBS1, PIP5K1C, NHERF1, NQO2, NEFL, YBX3, NAGLU, FDFT1, AKR1C1, LYZ, RNF185, UQCR11, PPM1A, SLC25A42, EGFR, PGAM2, ACMSD, SLC7A9, ACO2, FDX1, DPP9, NDUFA7, MT-CO2, SLC22A12, APOO, ACAT2, MID1, CAPS, GLDC, ARPC1B, BAIAP2, SLC43A2, CCZ1, BCKDHA, GLRX, USH1C, PCCB, FERMT2, NEBL, TUBB4A, SARDH, TSPAN10, GNAI2, ATP5F1E, DOP1B, GPHN, AHNAK2, PTGR1, SLC13A3, RNASE1, COLGALT1, RGS10, THSD4, NOP56, SFXN1, C1R, ITIH3, COASY, ADHFE1, XPC, SCNN1G, KCNJ15, ACSS2, CLCN5, TMLHE, GLYAT, WDR82, ZBBX, TPK1, ARHGDIB, TPMT, VAV1, SLC25A20, GMPR2, SLC5A9, NAA25, ITIH1, ERAP1, GATD3, ATP1A1, ACAD11, MTCH2, ERI2, MT-ND3, MT1M, CD38, GGT1, UQCR10, ARSF, ATP5PB, MICOS13, C1S, JUNB, VCAM1, STK4, SIGIRR, DTD1, CCDC88A, C8orf82, THEMIS2, HSD17B8, PHKA1, ULK4, TFB2M, PRDX3, GSR, CTSC, CYP4A22, DGLUCY, SIRPA, NIT1, MAP1B, CD14, SLC5A2, MTARC2, EARS2, ASRGL1, DTX3L, FCGR2A, CASQ2, PTPN1, UBE2I, OLFML3, HLA-DMB, UBE2D4, SEPTIN9, ALDH6A1, AMN, ADAMTSL4, NRP1, RAB29, ATP5MF, RIN2, AGXT2, PLOD2, MISP3, ASS1, AGR2, SLC9A7, PCCA, SNCG, LRP1, COX5B, FOXRED1, PIPOX, SLC37A4, TINAG, RIPOR2, BPNT1, CAPN6, PEBP1, LRRN4, MCM6, AHNAK, ECHS1, SH3PXD2B, CD63, THBS3, SCLY, VNN1, HBP1, AIF1, PLIN3, MPLKIP, ARHGAP1, NIPSNAP2, TTC9, SLC22A8, TRIM22, LDHA, SLC44A4, BRF1, TKFC, QPRT, DNAJC9, CD34, SLC22A13, HAGH, UGT2A3, OAS3, DDC, ABHD10, IQGAP2, IRX5, PPFIBP1, ATP5MJ, TNXB, SORD, KLHL12, ATP5F1C, ADH5, TPPP3, PCLO, DARS2, HPD, NAT14, RGN, NAPRT, ADGRG1, BBOX1, SLC2A3, PLBD1, H1-1, ELMO1, CCDC42, CA12, TCP11L1, ISOC2, RCN1, ITGAX, GNG10, NUDT12, VAT1L, AKR1A1, CDKN2A, PRKN, CAMK1, DPT, FGF2, SLC22A11, UGT1A6, COL6A3, PSMB9, PLEKHM1, FH, CLPTM1, SULT1C2, FMO4, PSAT1, PDCL, SFXN2, SLC25A5, RAB37, SLC5A11, MRPL34, KIF9, ATP6V0A4, TAGLN, ENO2, EFEMP2, PDSS2, HADH, RHBDF2, SPRYD4, TNFSF8, NLGN2, EZR, ATP6V1H, SYNPO2, EMILIN1, GOT2, GCSH, PLEKHG3, MIOX, GGT5, CEP85L, CYBB, HNRNPAB, CBR4, CASC3, SUCLG1, TACO1, CEP290, SPTBN2, AIF1L, CLCNKB, MTHFD1, ALDH1L1, SEPSECS, ETFA, PM20D2, IDNK, DECR1, CES2, C1QA, JUND, BPHL, CLIP2, ABCD3, DAB2, ABCC6, SLC67A1, OSBPL5, SIPA1, AFG3L2, L2HGDH, DHRS4, ACBD6, VIL1, GPT, AP1S3, RRP9, RBP5, CCDC60, ACE, NDUFA13, MT1F, MDH2, ACAA2, H1-5, ALDH2, ITGB8, ARNT2, MATN2, SLC5A12, GAR1, DPP4, EFCAB6, WNT2B, PI4K2A, RHOG, COX4I1, DMAC2L, FBLN5, HOXB7, PTGDS, PXMP4, SLC60A1, IVD, NDUFB6, REG1B, DOCK4, NME6, AASS, CLEC11A, EPCAM, APOD, LCP1, SUSD2, ATP5PF, CDHR5, KLRG2, MCM4, SLC47A2, CHCHD4, HMGCS2, ATP6V1B2, ATP6V1A, NR2F2, S100A4, UGT2B7, BKGD, SDHC, NOP10, ETFDH, FGGY, SUGCT, NDUFV2, FSCN1, TF, VWA8, IDH1, SYTL2, DIO1, ABCC3, CUBN, MYH11, ACSM2A, SCPEP1, GALM, ZNF382, CNNM3, GRHPR, EPHA7, NDUFA12, CFH, ANXA13, SHMT1, PALM, APBB1IP, BDH2, LPCAT1, SFXN5, FMO5, ENG, SLC25A11, DAO, ACAT1, ZNF462, GALK2, DSC2, GGT6, ADH1B, PYGL, ECHDC2, ATP6V1C1, PLXDC2, UQCRC2, MRC2, ETFRF1, UMOD, SART3, ITGAV, ECHDC3, SERPINA5, EML1, BCL2L13, GDA, ACOT11, NUDT6, COL3A1, RNASE6, MUC19, GLTP, GNAZ, EMILIN2, PLIN2, SRGAP2, ARHGEF6, ACADVL, TBC1D2, STX3, PDK2, REV1, SUOX, PPIF, ECHDC1, EPHX2, NDUFS3, COX7C, FHIT, CST6, KIF5A, GDF15, PHYHIPL, MCM2, SLC3A1, FBP1, SDSL, DOCK11, OXNAD1, NDUFB5, NDUFAB1, KHK, L3HYPDH, ACADSB, FABP4, HAAO, FTCD, ABAT, SLC27A2, STAT6, PPIC, TGFBI, PSMB5, COL2A1, LYPLAL1, RECQL, DCXR, CLIC6, PLPP3, PDHB, CAMK1D, PFKFB2, PHPT1, ATP6V1C2, CPT2, GSDME, BSND, ANXA2, MFSD12, PYGB, C1orf116, PLA2G2A, MTTP, SLC20A2, DIPK2A, POLR2F, RFK, HMGB3, TIMM9, CP, ASAH1, UBA2, HDHD3, COQ8A, SGSH, ACY1, HIBCH, ADGRG6, EPDR1, GM2A, FAH, NCOA7, MAOB, SOD1, CHDH, CRAT, COQ9, CKAP4, PISD, MYO1C, NCALD, NDUFB8, ASL, LZTS3, PHACTR3, ECH1, JPT2, COX20, BCAM, ALDH3B1, DHRS3, C1orf50, ABR, ACADS, TREH, KMO, ARMC1, UGT1A9, SPTBN5, RIMOC1, UBE2L6, RELL1, PCYT2, PFKP, MCUR1, AK2, SLC6A17, CMPK1, DLST, BGN, HAO2, SEC11C, COL23A1, ACSS3, CPT1B, GSTA4, GDPD3, S100A14, GK, GIPC2, CAMSAP2, SLC23A1, SFRP1, CLDN10, PLAC9, AKR7A2, NDUFA5, ESRRA, VLDLR, FBL, MMAB, ADIRF, TXN2, TTC39B, LDHB, GCKR, AOX1, TMT1A, MRPS21, LAMA3, POGLUT2, ADH1C, LSP1, DCK, COTL1, FAAH, NRIP2, DMGDH, KIF2A, GPRC5C, TTR, SSBP2, CASR, AMPD3, SLC6A19, OGFR, TMEM177, FCER1G, FABP1, NDUFC2, PALM3, MRPS23, PML, HM13, SLC34A3, ACSM2B, ACOT1, DDB2, CASP4, BHMT, BAX, A1CF, ANG, COL4A4, NDUFA10, ATP5F1A, PLCB4, RDX, SP140L, SLITRK6, PLOD1, SNCA, STAT5B, LAD1, D2HGDH, PHYHD1, HK3, SLC2A5, NDUFA9, GPRIN1, NAXD, RIF1, SLC47A1, SLC12A3, LRRK2, RPL22L1, FASTKD5, FCGRT, CYP4A11, TPSAB1, NDUFA6, NPC1, NMI, NDUFV3, ACAD10, LYN, PRELP, RENBP, MUC13, TBC1D8B, MAGED1, ACSL4, GFRA1, MACROD1, COX7A2, ECI1, GPR108, LETM1, SLC22A2, SLC5A10, SNX21, SOD3, PKP3, FMO1, FUOM, ATP12A, COQ7, SLC9A3, ACY3, PSMB7, IL18, GSTT1, MRPS10, ATP6V0D2, COX7B, NANS, HK2, HMGCL, COX7A1, SCO2, GCAT, COL6A1, RIN1, S100A10, REEP6, TMEM120A, GRPEL1, SLC5A8, NRK, KLHL22, HPDL, SULT1B1, DKC1, EFEMP1, NDUFAF8, NNMT, MYO1G, DLAT, SLC2A9, AASDH, ATP6V1B1, GJB1, RNASE4, PNMA2, FDX2, CD53, AZGP1, ASPA, SLURP1, ENTPD5, CALML3, GSTA2, COX5A, DPH5, AUH, SLC1A5, ADARB1, TCEAL4, UQCRQ, CDH13, TNFAIP6, NDN, DNAH10, PDZK1IP1

Column: PATH-257-53-s007.xlsx-PRCC_CavsPRCC_N-Gene_name
Genes (1535): MYOF, NDUFS3, PRPF38B, ANK2, HABP4, NDUFS8, ACO1, LIAT1, HSD11B2, HNMT, TUB, OAS3, DPYSL5, OGT, ATP5F1A, PYURF, CD180, SLC1A5, NDUFA7, COL4A2, FLII, PDE1A, FHL3, NDUFA9, GRHPR, MBOAT7, ANXA5, TSC22D1, LYZ, ARF5, KCNJ15, FAH, NAT8, FAHD2A, PCCB, TMSB4X, NIBAN1, STAT1, MT-ND1, ALAD, LRRK2, MVP, H1-5, TIMM21, HDHD5, ISOC2, CCL14, ALDH3B1, DDC, BCKDHB, CNN1, SHMT1, TNXB, MGST1, ALG9, CAD, ACOT13, HNRNPR, AKAP5, NRGN, ITGB2, MT-CO2, TCOF1, ATP5MJ, MDK, SLC5A2, NIT1, NPEPPS, YY1, EHBP1L1, MYO9B, SLC27A2, NLGN2, SCO2, FAU, NDUFA13, AIG1, SPAG7, FTCD, GRB7, HIBCH, GPD1, SEPTIN11, FBLN1, ECHS1, SLC16A7, H2AC25, SFN, OXNAD1, SLC25A42, ITGAM, CCNK, UBE2I, ENTPD5, ITPR3, VWA8, ADARB1, GSTA2, RPL4, SPTBN2, PEBP4, IQGAP2, SDHB, NDUFV1, RGN, SUGCT, MYEF2, PIGR, GTF3C2, COMTD1, LDHD, FCER1G, FGF2, ANP32A, IDNK, FABP1, ABR, HNRNPC, LEO1, SLC13A3, ACY3, DOP1B, RBP4, DHTKD1, HLA-DRA, NPC2, PBLD, SLC34A3, ACTA2, SAE1, NDUFB6, MTX1, SRPRA, TMED3, ATP6V1E1, PLCG2, PBRM1, PFKP, TBC1D10A, SMIM12, NUDT6, VAV1, JAK1, PPT1, LRP2, WFDC2, GOT2, SMPDL3A, ISOC1, SMARCA1, SAA4, FAM186A, RIMOC1, PPP1R14A, DUSP9, WDR54, RPLP0, CES2, ATP6V0D1, ERAP1, AOC1, CSRP2, MTTP, LSM5, LUC7L2, RASA4, TINAG, ITGB4, DNAJC11, THY1, MGAM, TTR, CASQ2, SLC39A5, PIPOX, VTN, MCM6, ATP1B1, PPA2, CALB1, CASC3, STMN2, OGDH, TMEM43, RPE, NAA15, CHD2, DHX15, SLC22A5, FHL1, SCRN1, PALM, MRPL17, NDUFB10, WDR87, MAP2K6, LRRFIP1, SFPQ, DNAAF5, NAMPT, ANXA4, F11, BHMT, GLYCTK, ARHGAP1, PDXDC1, EHHADH, CDH5, MT1H, SAMHD1, C8A, UGT2B17, IGF2BP2, MME, BKGD, DPEP1, DGLUCY, FKBP9, WDR73, LOC102724594, AMACR, NAPRT, CNOT7, PET100, AK3, PDZK1, L3HYPDH, GAA, IRX5, RBM8A, PKLR, TAP1, PARP9, MTSS1, GRPEL1, MPST, DDT, YWHAG, PSMB5, BMS1, DBT, ATP6V1A, U2AF2, CDK9, NUDC, NCKAP1L, TCEA1, PTMS, ATP5PO, FAM162A, ITGA3, NOSIP, LAMB2, DLST, EVL, ALDH9A1, PLG, CETN2, FMO5, ASPDH, AMT, C19orf33, ECI1, EARS2, TOR4A, MACROD1, RPL6, CYP4F2, POGLUT2, PPIH, NCBP3, CTBS, ATP6V1C2, TFRC, SET, SLC27A3, COL6A2, NDUFB9, CMAS, QDPR, PPP6R3, MAPT, MACROH2A1, LAGE3, RBP5, VKORC1, RHOF, PROM2, IGF2, ESPN, CMBL, SLC25A4, SERPINB9, ATP6V1F, TRAF2, ECHDC2, SLC5A10, EPHX2, LUC7L3, NELFCD, ENDOD1, XRCC5, SLC5A9, SLC2A2, AKAP13, SGCE, ACAD8, HDGF, MTMR10, OAT, MYO1F, GAR1, SERPIND1, POLR3B, TUBB6, CTSG, WDR33, FMO1, UQCRC2, COLGALT1, HRG, FUT8, EMILIN1, LDHB, SDHA, MTPN, ATP5F1C, POLR1G, FDX1, CA2, CFHR1, PYCARD, BDH1, CCDC43, NCDN, BGN, MMAB, COXFA4, ME3, LUM, CMTM4, PTGDS, ATP5ME, CLEC3B, SLC17A3, RPGRIP1, IBA57, RPL36A, EPB41L3, FCGR3A, LOC102724652, LYN, ACSF2, CRYAB, FUNDC2, LIG3, ILF3, ROR1, BCKDHA, COX7A2L, GSTM3, ITGAX, UPB1, HSPA12A, UQCRH, KYAT3, PKD2, ARHGDIA, METTL16, ARFIP2, LRRN4, EDC4, COX5A, CSK, BCAM, XRCC1, PEBP1, DUSP3, DMTN, DYSF, CALML3, CACNA2D1, AKR1A1, GALM, ANKRD40, DDHD2, PTPN6, DCXR, YWHAQ, CBR3, PCYT2, ADD1, H1-2, CDHR2, ATP6V1G1, FOXK1, ACOT4, DHRS4, AEBP1, ACOT7, WDSUB1, APOBR, NFIA, C5, EFTUD2, SMARCA5, SLCO2A1, NID1, ASB13, UQCR11, ECHDC3, TRAM1, PRMT1, LMNB1, NDUFB8, APOH, TRIM66, S100A6, COX7A2, C11orf68, SFXN2, DDX21, QPRT, H1-0, TIMM8B, EWSR1, OPA3, MTA1, ATP5PF, CHCHD4, GLYATL1, BAZ1B, ESYT2, PTPN18, PCNA, PTPN1, ADD3, ACTB, DIS3, ATP1A2, ARPC1A, DNAJC8, FMO4, TAX1BP3, HSPA2, ECI2, CTNNBL1, NUCLEOLIN, NTHL1, MT-ND2, SLC5A3, GIPC2, MBD1, ABCC2, TUBB3, ASS1, RECQL, RALY, PTGFRN, FN1, XPO5, THOC3, COX7A1, MT1G, OLFML3, SYNPO, GCHFR, PCK2, SLC44A2, MYO1D, RAVER1, CHMP4B, OGN, DDR1, OXCT1, BSND, REV1, CASTOR1, PM20D2, PATJ, BPHL, APEX1, CD55, ACADM, COBL, PNMA2, KNG1, NIPSNAP1, C11orf98, PLXNA1, PRPSAP1, SNU13, HSPG2, TFAM, MYH10, HDAC2, EEF2, TPBG, PDHX, AP5Z1, CYB5R1, CTSD, KHDRBS3, APOE, ACOX1, PCK1, EVPL, RPLP2, CDC23, MGP, LTBP1, MTARC1, NDUFA10, SIRT3, HOGA1, ACTN4, PFKL, COA6, NDUFV3, FAHD1, RPS15, CAGE1, FERMT3, SRSF9, KIF2A, PTPRC, APOC1, PPM1G, PALM3, ATG7, PDZK1IP1, LETM1, GLTP, CYSTM1, SERPINF2, ANP32B, PPP1R8, ISCA2, SLC12A3, CDH6, PPM1K, SLC6A6, MCU, PLVAP, SUCLG1, KAT7, WNT16, C11orf96, SLC36A2, LYPLAL1, FCGRT, S100A8, RIDA, SF3B3, P4HB, TXNIP, MARCKS, ALDOB, DPYS, COL2A1, TOP2B, TUBB4A, SVIL, GK, PLOD3, TAP2, CCDC9B, RNASE2, MRPL57, HMGB3, EPCAM, IDH2, STK4, COX4I1, MOCS1, PDSS2, CPT2, PFN1, VWF, TTC38, A1CF, COL3A1, PRUNE2, DDX47, DDAH1, CDS2, ARIH1, SLC5A1, ACY1, ORMDL1, TAX1BP1, VWA1, THNSL1, MYDGF, GGT5, IDH1, ACSS1, AKAP12, CLYBL, ETFA, COX6B1, UQCRFS1, AFG3L2, NSMCE3, RBM15B, SFXN1, AHCY, IL18, SLPI, CHDH, ZMAT2, MID1, SYNPO2, LSM4, LRRFIP2, NUDCD3, ACSS3, SEC24D, CPT1A, ACLY, PAH, GGH, NAPSA, CISD3, NRM, UQCR10, ANXA11, PLS3, DPYD, TYMP, NDUFA11, AOX1, HNRNPAB, DES, NCALD, UGT1A6, PHF12, MAX, PPIP5K1, DCAF1, AKR7A3, FUBP1, ESRRA, TARDBP, MCCC2, SERPINB1, PSMB9, TMEM102, TUBB, ACP6, APOA4, APBB1IP, CADM1, PPIL2, HAO2, COL6A3, SDR39U1, NOLC1, PRODH2, SDHC, SRSF3, SEPTIN7, THSD7A, H4C1, HNRNPM, COQ6, SARDH, MYBBP1A, BST1, WDR18, ADH5, DDX5, RENBP, NDUFS6, NHP2, MAIP1, SOSTDC1, MET, SUMO1, COL14A1, ACOX2, NAA10, TSPAN9, CDHR5, NHERF2, MYO5B, HAGH, SHMT2, SLC12A1, SLCO4C1, SSRP1, DVL2, CSRP1, CYBRD1, ANXA2, ETFDH, GCA, FOXRED1, ACO2, DCN, CYP4A11, SRSF2, DLAT, SMAD5, RNASE6, SLC13A2, NCF4, GALNT4, PLEKHH2, SLC5A11, RB1, CFH, PGPEP1, CAMK2G, SLC2A5, SAT2, ATP6V0A1, NDUFA2, ARG2, NNMT, LAD1, TOMM5, PRTN3, LPCAT1, NUTF2, HTATIP2, TUBA4A, ZNF185, TLK2, AGXT2, LTF, EMCN, BRD3, ACSM2A, TNFRSF12A, MT-ND5, FUOM, PYGB, EHD4, MARS2, PON2, SDHAF1, ACAA1, PAPOLA, PLCD3, ARHGEF5, CD46, S100P, RAB3D, CEP162, PDK3, TXNRD2, STK3, GNA11, YWHAZ, RMND1, PTER, MMP9, BCL2, ZNF385B, MYO7A, CAMK1D, CBX1, ENPP6, UQCRB, GOLM2, STT3B, SLC22A2, SLC33A1, AK2, C6, ALDH6A1, CASP1, ATP5F1B, AGMAT, HSD17B10, MSI2, CCN2, CYB5A, HNRNPU, CAPG, IMMT, ATP8A1, REEP6, GFM1, MTCH2, ACAT1, HSD17B8, RNF213, MFAP5, AK4, UAP1L1, NDUFB11, PCCA, SLC23A1, POLR2E, EPB41L2, NOP56, CPQ, DARS2, SLC22A8, AHNAK, DDX17, ATP5MK, PRKG1, KCTD12, DHX38, KHK, ALDH2, ATP5MF, FBP1, CAPS, SASH3, ATP6V1D, DCP1A, NPTN, SLC3A1, APOB, HADHA, GRN, NDUFB4, ACSL1, CLIC6, LRWD1, ACAD11, PECAM1, CBX6, NQO1, RPL11, SCNN1G, ZHX2, ATP6V1H, UQCRQ, FGGY, IGSF8, SMIM24, ATP12A, ASCC3, SCPEP1, ACADS, NAA25, CORO1A, ATP6V0A4, EPDR1, MFGE8, FASTKD5, AHR, ALDH5A1, TBXAS1, HNRNPF, EXOC4, SYNCRIP, HSPD1, GTF3C3, UGT2A3, SYF2, NUB1, HLA-DMB, PSMB10, C11orf52, UGT2B7, RSL1D1, COL15A1, TMLHE, ARL2BP, AZGP1, SON, DAO, MYO7B, APOA1, DPP9, CNOT9, SH3GL2, NOP9, AOC3, VNN1, PRXL2A, CDH16, GTF2E1, HP1BP3, CIAPIN1, GSTA1, LMTK2, ATP5MG, LCP1, JUNB, CERT1, PPID, MNDA, GATM, ALDH7A1, HM13, HNRNPL, XRCC6, H1-3, PA2G4, SLC43A2, HMGA2, ASCC1, GDA, FLOT2, COL6A1, XPC, SEPTIN9, OXSM, PTGR3, NDUFB3, TNS1, CFD, VAT1L, CAVIN3, GLYAT, MT1X, PC, ACADL, YTHDF3, NDUFB2, RMDN2, TXNDC12, ACSM2B, RPRD1B, ACE, MORF4L2, KYNU, UQCRC1, ANG, NQO2, DEK, HOOK1, PHIP, ZNF768, LCP2, RPL23A, GRWD1, SELENOH, COA4, DNM1, MYL9, ITGA1, KRR1, PHYH, IL4I1, SUCLG2, SIRPA, PTBP3, COX5B, C11orf16, BOD1L1, PITPNM1, KMO, CRYM, MPG, SBSPON, CYBB, TOP1, AFMID, TKFC, ATP5F1D, RBPMS, CD34, HLA-DQB1, XYLB, CALD1, PHGDH, SCIN, RBMX, IYD, PPFIBP1, PLAT, TMEM120A, RPL27, GUCY1B1, ALDH4A1, RAB6B, CBX5, ATXN2L, SOAT1, CDH13, CGNL1, RAB11FIP2, PDHA1, CYC1, PSMB7, CLTRN, C9, DSC2, SNCG, MIOX, AKR1C1, SMTN, TPD52, TPK1, DHX58, TSSK4, SPATS2L, BORCS5, MT1F, ADSS1, MICU2, EHD3, ZNF561, S100A10, NDUFS2, H1-1, SEPTIN10, CYRIB, AASS, GLDC, STX11, ACAD10, ESYT1, C8G, GSTA4, NADK2, FABP3, NDRG3, PDZD2, ALDH8A1, TBC1D5, RNASE1, NUCKS1, PDHB, MTHFS, RPL35, SNRPD3, H2AX, ARL6IP6, SFXN5, ORMDL3, PODXL, MYLK, PARP4, AUH, GNG12, RPL29, ELANE, GLRX3, JPT2, BANK1, CUBN, ATP5PD, GUCY1A1, GATD3, GPNMB, ANTXR1, ELMOD2, VARS2, SERPINC1, PLOD2, ACOT1, RAB31, ITIH4, ADHFE1, LRRC59, SF3B4, JPT1, LAIR1, HMGB1, NOM1, GNPDA1, ATP5PB, PRELP, LEPROT, SIGIRR, PIP5K1A, GPRIN3, H2AZ2, NOP58, SDC1, L2HGDH, TST, WDR19, HNRNPD, GM2A, ARSF, ELOVL1, OGDHL, UMOD, COTL1, CKAP4, KATNA1, AIPL1, LAP3, CBR4, NDUFB7, EPHX1, EXOSC1, GLRX, NDUFS7, YWHAH, MAP3K5, SLC22A6, PHYHIPL, RBM3, OLFML1, APOA2, ATP1A1, LAMA5, MT-ND3, FN3K, SLC37A4, SUPT16H, IRF5, TRIM25, TMED5, CLPTM1, SELENOO, RBM15, LPA, GLS, BPI, DDB2, PRDX3, TIMM9, FLNA, NDUFS5, ERO1A, DOCK11, HK3, SLC25A10, AKR1D1, ASPA, RAB3IP, TET1, CHCHD6, ABCC6, TAPBP, IRAG1, PPIC, GLUD2, RRAS2, SUCLA2, ALDH1L1, ANXA6, ABAT, ABHD10, FH, SRI, SUSD2, ATP5IF1, AMPD3, ERGIC3, CDC42BPG, CCDC86, ANKS4B, CEP170, MACROH2A2, VWA5A, CPB2, EXOC1, SCO1, NES, RBM39, MTARC2, AMBP, APMAP, H3C15, AFAP1L2, RNF20, ATP6V1B1, FHIT, SF3B6, TTC39A, ATP6V1B2, COL4A1, GCDH, KRT18, MSRA, GTF2I, RAP1GAP, ZNF207, FAM50A, SF3B5, NUFIP2, MPO, GSDME, DMGDH, FXYD2, CAPN1, RARS2, TGM2, TUFM, STAT6, PURB, S100A9, MROH1, MAPKAPK3, COQ7, GGT1, COL1A1, PTGR1, RIN2, COX6C, NCEH1, S100A12, PDLIM2, PCBP2, BHMT2, RUVBL1, HSD17B14, AZU1, NDUFA8, ATP6V1G2, TSR1, WDR91, BBOX1, TMEM176B, NASP, NDUFA5, AGPAT3, RFX5, DDX3Y, DCTPP1, SLC47A2, CRYZ, SSH3, PNMA8A, NDUFV2, ACMSD, ITGB5, CALU, IVD, C8orf82, C7, LSP1, PGM2L1, YBX3, HPGD, CHCHD3, PLCL1, RRAS, MICOS10, TMEM126A, SLC4A4, COQ8A, ETV6, TMEM160, VDAC2, SLC3A2, TKT, ADCY5, BUD31, KGD4, TIMM8A, RPL26, UGT1A7, CADM4, DPT, C2CD2L, CYP17A1, RPL31, MAOB, PCOLCE, SLC2A9, SLC5A8, SERPINF1, PDLIM7, BACC1, PPRC1, AGPS, PYGL, UBA3, RHEB, HSDL2, ENO2, TRIM22, GLOD5, ACOT11, SLFN5, F9, PKM, CCDC40, GALNT11, GPRC5C, HMGA1, H1-10, HMGN1, ADH1B, HSPA9, HLA-B, TTC9, HMGCL, NDUFAF8, SLC47A1, HVCN1, ETFB, KDM3B, HNRNPA1, MECOM, COL18A1, TWF2, RCC1, D2HGDH, DMAC2L, CTSZ, HPD, RBM28, MRPS2, XPNPEP2, ANXA1, SFRP1, ARPC1B, TSLIG3C, ALOX5, PPP1R14B, COX7C, FABP4, ZFP91, ACAA2, NPHS2, RPL32, GPT, HSPB6, H2AC7, BZW2, KIF21B, SMARCD1, MCM2, GALK2, IKBIP, DHODH, ALDH1B1, LTBP4, RPS24, MMAA, ACE2, APOD, ACADSB, APCS, SIPA1, RASIP1, NDUFA6, SYNE2, AHNAK2, RBM19, DKC1, HMGB2, BLM, TRIOBP, ANPEP, LIPA, S100A11, MFAP4, NDUFB5, CST3, MIX23, MTRES1, PDK2, REXO2, PHYHD1, HADH, NAGLU, STAU1, CASR, TINAGL1, NDUFA12, BICC1, MCCC1, SUOX, UGT1A9, RCN1, ZBTB20, CDH1, NDUFB1, APOO, ASL, FBLN5, SYNGR2, MT-ATP8, ACSM3, GGACT, COX20, NDUFS4, RBBP4, BCL3, GSTZ1, CFAP65, ECHDC1, SLC22A12, BAIAP2, SLC25A13, TIMM13, BRD4, ADH6, SPRYD4, NDUFS1, CHP1, BLVRA, TGFBR3, FBXO22, RPS9, AIFM1, SLC25A1, ACSS2, ITGAL, SOD3, MCM3, MAOA, MISP3, SART3, PRPF6, PLEKHG4B, DAB2, SP100, LTBP2, ECH1, EIF4ENIF1, ARHGDIB, BAZ2A, GLUD1, DZIP1, ALDOA, MT-ND6, MCUR1, FARS2, HPX, LEMD2, RPL28, CCZ1, GCSH, PTCD1, TRRAP, ITGB8, HOPX, SLC51B, EIF4A1, AGXT, UBAP2L, SOD1, THUMPD1, AHSG, SPTLC1, HGD, CAT, SLC75A1, RABGEF1, PDIA4, AKR7A2, LMNA, VIL1, PEPD, MMUT, RMI2, CRYL1, SORD, SLC25A5, GIMAP2, SH3TC1, TAGLN, FLOT1, FAM151A, HSPE1, LBR, RPA1, EHD1, ACTG1, PXMP2, LRPPRC, KPNB1, SLC25A3, QRICH1, HINT2, NDUFAB1, ARMCX1, SLC25A20, OSBPL10, LSM6, FECH, IFI30, ALPL, AGAP3, MYH11, GBP2, BDH2, DNAJC1, CAMP, PCNP, PLEKHA1, APOC3, RDX, PSAT1, HEATR6, AMN, DCK, SRSF1, PML, SELENBP1, TES, PCYT1A, SYNM, SLC6A19, PDGFA, ADAM9, CRAT, TXN2, PLIN3, FOLR1, PGM5, YWHAE, PDGFRB, L1CAM, COL1A2, ATP6V1C1, SRRM1, PPP1R9A, HMGCS2, DPP4, SLC5A12, CD5L, ENPEP, MCEE, EGFR, PLD3, ANXA3, RPLP1, ACAD9, MAML1, SIK3, SERPINA5, RPS5, ACAT2, DDX50, SULT1C2, GPX3, TNS2, ABHD11, TMPO, USPL1, CD63, NHERF1, PPIF, ARHGEF17, DECR1, PCYOX1, HDHD3

Column: PATH-257-53-s007.xlsx-MTS_CavsPRCC_Ca-Gene_name
Genes (448): CSRP2, CLTB, C6, MFAP2, ELMO2, SLC27A2, TSLIG3B, MTA1, ABCB6, PTGDS, TBCB, ARHGAP6, C1QA, LRRK2, EPDR1, GRWD1, APOC3, APEX1, CD200, TAGLN3, UCHL1, SDF4, CERS2, MANF, IGFALS, CBR3, TF, SOAT1, HMGB3, CD5L, MX1, GC, CHLSN, PSMB10, SIPA1L1, ITPR3, PLG, SARM1, MYO15B, SPCS2, ACYP2, SLC17A3, RSF1, UGT2A3, PLEKHA1, SLC9A7, CD99, VTN, THADA, ZHX2, CPB2, TXNDC12, HPX, COL3A1, LRATD2, PLIN3, TRIM2, AIF1, CD163, CASP1, PAPLN, BRI3BP, MRPL17, PIPOX, FSCN1, AGT, FCER1G, ENO2, LTBP4, DTD1, LAMA5, POLR3C, BASP1, AMACR, SEMG1, GALE, COASY, CELSR1, PDK1, CEP290, TRAF2, OGDHL, RBBP4, TMEM102, RBM3, GDA, PRDX5, ANK3, SET, TUBA4A, DPF2, C5, MCM7, SSRP1, THY1, SUN1, NDUFAF8, PCYT2, MYOF, A2M, ATP1B3, WDR87, NT5E, SDC1, SEC11C, ARHGAP26, ITIH4, BST1, EPX, BAD, OAT, ABHD11, KMO, AMBP, APOH, ANK2, ISG15, TRIO, CBX6, SLC22A2, PXMP2, PKD2, PLPP3, OPA3, SOD1, PTBP2, REXO2, CLEC3B, CP, HRG, PNP, TGFBI, RHBDF1, SERPINF1, PRDX4, ITIH1, CAV1, TNC, PHLDB1, FCGBP, ACAN, MYO1C, FAM186A, DAPK1, CYBRD1, CRIP2, CAV2, RIPOR1, AEBP1, ANG, SLC22A5, ZYG11A, FCGR3A, SOSTDC1, ABCD3, EVPL, PBXIP1, NKIRAS2, SELENOK, CAGE1, ARMCX2, PPP1R18, A1BG, GALNS, RBM15B, ASAH1, MYO9A, PDE1A, MAP1B, SLC51B, EHD4, FBN1, CAMK1, RBM42, SDF2L1, KCMF1, PTER, PKNOX1, H1-0, FAAH, CEP41, RNASE1, TBC1D4, PRKAA2, RAB29, HSPA12A, MAGED2, AZGP1, CDH5, LDHA, DHX58, TACSTD2, AKR1B10, NKRF, AIG1, NR2F2, C1QC, CLDN3, LEMD2, SERPINE2, FHL2, CKMT1A, RGS10, GNG2, AHNAK2, ANXA13, STX11, VAMP5, ALCAM, CTSD, ALDH3A2, PTPN18, FRK, RBM28, CAVIN2, ADAMTSL4, GFRA1, LIPC, ADARB1, PPL, CMPK1, PGLYRP2, RAB6D, PLOD1, DBT, TMEM160, NOSIP, CAVIN1, TK2, C8G, EPPK1, SERPIND1, PPP6R1, PLCL1, CAVIN3, MFAP5, LDAH, NEBL, SCAMP1, PDF, CRYM, HP, SERPINA3, C1QB, HMGA2, SAA4, ASRGL1, ESPN, IGFBP6, SDHAF2, IGFBP3, F2, FHL1, EVC, LRRC14, GALNT11, PKN2, PACSIN2, ORM2, DMWD, PDZD2, MISP, FN1, RRAS, ARFIP2, AFAP1L2, ARMCX1, APOA1, ORM1, HTRA1, CFH, MSI2, ITGA1, CFHR1, MX2, TMT1B, AKAP5, EPS8, RAB25, BCL2L1, ITGAV, ME1, RB1CC1, GRK2, C7, LTBP1, SERPINC1, LPA, LMAN2L, SERPINF2, PDIA5, NPL, DOCK11, VCAM1, TMX3, PLS1, ANXA6, SLC27A3, TJP3, F13A1, SLC2A9, STAB1, ALDH3B1, HMGCL, PGM2L1, CNOT7, MT1G, C2, CIC, CNN2, PLEKHG3, HMGA1, C3, TTR, ALDH2, STK3, AHSG, APOC1, NMNAT1, CTDSPL2, EFEMP1, CCL14, FAM107B, TEX2, TMEM176B, DGKA, MT1X, VWF, RIN1, TPD52, KATNA1, C9, SERPINA1, SPON1, KIF21B, TPPP3, TRMT11, VCAN, ACSL4, DHRS1, CD14, NUCB2, ORMDL1, PACS1, MYLK, S100A1, C1orf116, NAT14, TMED3, FAM234A, ANXA1, URB2, RDH10, ALKBH7, TXN2, CMTM4, SSBP2, FBLN1, AKR1B1, TAX1BP1, HK1, FOLR1, TXNRD2, CD44, EHD3, F5, NQO1, GIPC2, C9orf40, MCM2, C4BPA, HOPX, KRT18, EHD2, LACTB2, ARL6IP6, NDUFAF2, SYNPO, ACOT7, LTBP2, SRA1, TAF15, CBLL1, CYP2S1, CKB, C8A, TPK1, TUBB2A, SH3GL2, SERPING1, F11, STAT1, CFB, RFTN1, GPNMB, UGT2B7, VAMP7, DAP, ABHD17A, ITGB3, PPT1, MZB1, CROCC, KCTD21, RRAGC, CLMN, EHD1, KNG1, APOA2, EPCAM, THSD4, DHRS3, WDR73, HABP4, MATN2, ITIH2, DCTN6, APCS, GTF3C2, TES, FAM89B, ABCB10, MYO6, SUMF2, AGR3, ERLIN2, LNPEP, TMEM243, RAB3IP, PLTP, EZR, SLC16A7, PARP9, RDH11, GNG12, LMTK2, S100A4, NPC1, GNG10, YTHDC2, SHMT1, UBE2L6, OCIAD2, AIF1L, YY1, KLKB1, VAPB, NNMT

Column: PATH-257-53-s016.xlsx-Antibody_staining_information-Table_S3_Antibody_staining_information
Caption: criteria, and cut‐offs are provided in Supplementary materials and methods and supplementary material, Table **S3**  Table S3. Antibody staining information  Click here for additional data file
Genes (8): CR2, CD4, CD8A, MZB1, VCAN, SDC1, SOSTDC1, CD5

Column: PATH-257-53-s010.xlsx-Supplementary_Table_S9-Unnamed_5
Caption: highly expressed in MTSCC and four markers highly expressed in PRCC (supplementary material, Table **S9**)  Table S9. Proteins enriched in MTSCC and PRCC  Click here for additional data file
Genes (7): HMGA2, SOAT1, SOSTDC1, NNMT, VCAN, PLCL1, MZB1
